Paper: PMC3722126
Source: Rummagene, which extracts columns of genes from supplementary tables. Genes are given as human symbols even where the study used another organism, and not in the table's order.

Column: 1471-2164-14-1.nxml--Gene
Caption: an effort to be conservative, and based on the data in Figures 1 and **2**  rRNA depletion alters the relative quantities of transcriptsDICER1DROSHAEIF2C1EIF2C2EIF2C3EIF2C4XPO5
Genes (7): DROSHA, XPO5, DICER1, AGO4, AGO1, AGO3, AGO2
